Paper: PMC2886664
Gene lists read by software from the paper's tables and supplementary files (Rummagene). Names were converted to human gene symbols, whatever the organism studied; row order is not kept.

Column: v1.xml-Table_1-Gene_name
Genes (8): PIK3C3 VPS45 ARF1 SACM1L RCC1 PAF1 TP53RK DVL1
